Paper: PMC12676889
Source: Rummagene, which extracts columns of genes from supplementary tables. Genes are given as human symbols even where the study used another organism, and not in the table's order.

Column: 13019_2025_3727_MOESM1_ESM.xlsx-Sheet1-AAR2
Genes (2059): CAMK1D CYP2E1 PAK4 MACROD2 GTF2B SNRPD3 UBXN2B LPIN2 PFKL CAMK2G SMARCE1 ZNHIT3 SLC7A13 POLD1 ACTR3C FANCD2 PEPD GPATCH8 ARID4B FOXP3 ARL5B RCC1 DNPH1 PSMD11 KCTD16 PTPN23 POLR2E RB1CC1 THOC3 TUBB3 CCDC43 CTDP1 ATP5F1A PKLR ENSA PSMD6 BAG3 ARPC5 MZF1 PGM1 TP53 XRN2 PSME3 KHSRP MAP2K7 CHD5 LSM7 POLD4 WRNIP1 ARHGAP26 TAF15 MYOG TOX4 NEK4 SLC25A33 PMS2 STIP1 ILKAP DPYSL3 DNAJC3 TRIM28 H4C3 TOP1 RBM8A CASK C1orf35 SEPHS2 DDX19B ATF6 ZNF140 ACTR3B SIRT4 STAG2 EDC3 PIGN STX10 TUBB8 ANKLE1 MARF1 PABPC4 H2AC1 POLH HMGA2 CMTR1 CCNT1 RFC3 ACTN1 ELP1 CDC37 PRPS2 HDAC1 CTAG1B GARS1 CRYBB1 CCNE1 FOXP4 ORC6 FOXK1 PLCH2 DQX1 PLOD2 PPP1R2 TBCD TDRD9 TERB1 BZW1 CEBPA RPL13 H4C6 PNCK FANCE KMT2A CCDC137 ARHGAP20 HIP1 CDC23 FKBP6 ALDH1A1 DDB1 FAAP100 POR FOXH1 POLR1E CHMP4A AMPH DBNDD1 REEP5 USP33 HDGF YRDC PES1 RAP1A DHFR2 PIM2 DCX DCLRE1C LSM11 ANP32E SMC1A C12orf43 SPA17 RRAGD FANCC PHAX HSP90AA1 RPS20 DAP3 CALD1 SOCS1 CCM2 TNIP1 ZNF837 PSMA7 TNKS2 UPF3A CTCFL HHAT RPL12 SUZ12 MCM6 RAB1B PDCD2 DCLRE1B SLC25A5 YY2 GNL3L KLF1 CFL1 FUS MECP2 CDK1 WDR82 ZMYND11 PPP6C ETS2 SMC6 REM2 HSP90AB1 XRCC5 CPNE2 ARV1 MED13 PHF20L1 HMGN3 FOXN2 ARF4 SYAP1 ANXA8L1 DNA2 MAPKAPK5 CENPO ACTB PPP2CB SMG1 SENP7 SENP5 CSTF2T CSNK2B PARP4 DNMT3B H3C1 RTN3 SIRPD PAFAH1B3 FAM131B ACAD10 DHX9 MUS81 CSNK1A1 TSPY10 NEFL EZH2 MPND STAT3 ALPL LRRC59 NOP10 HDAC7 GSTZ1 NANS ARRDC4 NAT16 RPS16 PACSIN2 FXR2 ZMYM2 DHX37 ILF2 NT5DC2 PARL RPRD1B ATR TTBK1 ARL14 MAP4 SNX22 MAPK8 NOP9 MDH1 DHX33 DNAJA4 POLE2 RBM33 RPS18 NSMCE1 ORC5 APEX1 MECOM TLN1 PLCH1 HNRNPA0 ESRRA GPR52 DNAJC6 NFAT5 WT1 LRRC25 RAD51D NFKB2 POLR2D TRPC5 SYDE1 DSG2 DYDC2 POLD2 CALML3 STK16 COQ8B SSB LRATD2 MORC4 ESR2 ARRDC5 CD7 LRSAM1 CSRP1 RRAGB RPRD1A LRRC63 SLC7A10 DLG2 CKB UTY GIGYF2 RGMA DOT1L VAMP3 BANP NOL12 GAS2L1 PTPN5 EIF4A2 TRMT5 H4C9 LEMD2 FRG1 RPP25 PNMT RPS8 RPS6 YBX3 PCK1 RABIF ATRX CREBBP H4C5 CORO1B PIK3CA MCM3AP TFAP4 SNCG SRSF6 XPO1 DBN1 FANCF SAP30 PRKD2 EFCAB7 SH3YL1 RPS27A LANCL2 SFR1 CCNE2 UBE2M REST AURKA FANCM CALML4 UFSP2 SERPINB12 CCNB1 PNPO CSTF3 RAB35 RINT1 CDC27 TNIK EP300 RAB9A RPL31 RNF7 OPA1 PRPS1L1 ELOVL6 RTN4 ARID1A EIF5 VPS18 TP53BP1 CMPK1 OSBPL11 PAF1 ADSS1 SET SNW1 RECQL4 SMARCC1 PLCL1 PLCE1 SOAT1 ARPC5L MTREX GATA2 PLCG1 CGGBP1 KCNS3 RPAP3 PGS1 ARF5 SUN2 INO80E CBX5 FOSL2 RPN2 SLX4IP OCM2 RCC2 NEXMIF FZR1 NAA10 SKP1 H3C4 RAB32 DDX24 FOXN4 MKI67 ADK MYC PPP2R1A CABP2 WDR5 ABCC2 PDS5A MRM2 LDHB MBD3 AK1 ARHGAP35 YBX1 CCNQ TREX1 PHLPP2 TRIP13 RHPN1 GEN1 ARID3B CHAMP1 TEN1 FABP2 U2AF1L4 GAPVD1 HLCS PDXK TFEB FOXP2 TBX2 ABCC1 EIF3G SMARCA5 ATP5PB IKZF1 PLCB1 THOC5 PIAS1 MCM3 GRWD1 TRIM23 SHMT1 OSGEPL1 PALB2 RIC8A EIF5B ZMIZ1 NOC4L POLL RPS2 EPAS1 CSNK1A1L TFIP11 ACP1 GPA33 POLR1A NR2F2 ZNHIT6 HNMT DLG4 DCK USP50 RBBP4 TUBB4A CNOT4 CLPB TXNDC17 MAP2K3 USF1 EFTUD2 NOS3 ZNF32 SETD1B PCSK9 GLI2 DHX8 ATP6V1A BCAP31 AASDHPPT ALDH2 UBA1 ANKMY2 SOD2 MICA NAA11 FKBP8 ELOVL3 MSH6 UPF2 TWF2 RPLP2 CCDC9 CERK MXI1 NAA20 KPNA2 GIGYF1 ELOVL4 S100P ELOVL7 ERCC3 CACYBP ZKSCAN4 CPNE3 SOX5 TBCA EMD CHMP4B CCNA2 NCBP2 NUP107 FRAT2 PAK5 KCTD15 ZNF497 DLST POU5F1 RBBP5 NLGN4X CTCF ELOVL1 RPS10-NUDT3 IL1RN SHFL H3C2 SLC7A9 ABCC4 OPHN1 AIFM1 POLR2B TOP3B PARK7 DUSP11 ESR1 PAGE2 LRRC41 TNIP2 POMT1 RAB10 RPL26L1 PASK TFAM PTGES3L-AARSD1 SLC7A6 CKAP4 ARRB1 ANAPC4 ASF1B DBF4B HNF4A KDM4A H4C11 EPHA6 TDRD1 RABL2B RAD9A TCF7L2 TRIM47 MARK3 HGD ATP5F1B PPP1R17 TMX1 HMGB2 PBRM1 ARID3A HK1 NUP98 GBE1 RBBP7 PABPC1L2A VIRMA BET1 ABCC6 TUBB2A TALDO1 VRK3 SERBP1 TCP1 EID3 COCH PDCD4 PIK3R4 SKIC8 TSPYL5 ZNF148 ALDH3A1 MYB NDC80 GANAB ATP1A1 DUSP22 PIGK CHN1 EGR1 CDCA8 HNRNPA1 TMEM201 BARD1 GABRB3 UBE2R2 TUBE1 SLC3A2 FBL IRAK1 CHAF1B DHX32 SETX KMT2D PEA15 RPAP1 HNRNPM UBXN1 ZC3H13 USP7 FBXO21 NOSIP MAPK14 EPS8L1 MASTL AKAP8 TBX15 PRMT5 ARRDC1 COTL1 ABCC9 NAA35 KHDRBS1 KPNB1 DNAJB1 RBX1 ABCD1 FOSB DDX1 STRADA PCNT TTBK2 MYH9 MCPH1 TOPBP1 TRAPPC4 CTNNA1 CDK8 H3C3 CLK3 FOSL1 FANCL GET4 ITGAX GATAD2B POT1 DHDDS SIRT6 RAC1 PPP1R1B MED31 PRKAR2A CHEK2 MAP4K2 UBE2I NADK ERCC1 NR2F1 LPIN1 NFE2L3 DDX5 PSMB5 IPO5 KMT2B UGDH C19orf53 ABRAXAS1 POLA2 ARID4A AIPL1 HHATL MAX FKBP3 RASGEF1C MYEF2 SPO11 SMCHD1 PPP6R3 CTC1 NEK6 RAB7B CALML5 GAK AURKB EIF2B3 CERS1 DLAT USP22 S100A7 TNPO3 H4C4 FHL1 ADSS2 ECT2 RYK DUT CABP1 FBP1 SF3B4 SRM HDGFL2 PSMD8 TEAD3 H3C6 CDK17 RNF10 RUNX2 MORC3 SF1 TTI2 PRMT7 PPP2CA SMC5 RABL2A CRYGS KLF3 AKR7A3 CAMK1 YWHAZ TNNC2 PAPSS1 ORC1 TCOF1 CCNL1 HMG20B CPSF4 GAGE5 NCDN SEPTIN2 KMT2C RARRES2 ANOS1 PPME1 STX6 BUD23 PCNP ABCF1 TSPYL2 MDN1 ISG15 DHX34 TSPYL1 BUB3 MAGOHB HDAC3 KDM1A ASPG RCOR1 SIN3B TRIM15 RECQL AKIRIN1 RGS14 CTTN BDKRB2 ARHGAP23 BIN2 ANAPC1 EIF4A1 CSNK1G1 H3-3A PRPSAP2 TBPL1 RPL10A PEBP1 RNF40 CCNC EFCAB3 LEMD3 MADD PRIM1 EIF5A2 PRMT2 CNOT12 OGFR VAMP5 ARRDC2 PRP4K PABPC1L2B MT1X DOCK2 RAB38 PRKDC SUN1 SNRPA1 DNMT1 PRDX1 HSPA1A CALM3 RACGAP1 ORC3 PPM1K GSPT1 LRRN1 MED18 CHMP7 ZNF414 PIAS2 ZGPAT ATXN2L RMI2 NCAPD3 CPSF6 FLI1 SEM1 PRKCSH POLR2I CALM1 RPL34 GTF2A2 IRF1 CDK2 TFPT OXCT1 PRPF31 ARHGAP10 C1QBP BNIP1 PSMC4 ATG16L1 TADA1 HNRNPA2B1 POC1A FPGS MAP7 VRK1 WRAP53 ELOVL5 PPP1CA RAB6A MAZ PCMT1 MAP4K3 DHX38 KLF2 SLX1A SNRPB DDX46 ATP2B1 SENP6 PRKCQ GATA1 SCLY PPM1N RPL21 AIMP2 GMPS CALM2 BLM TMSB4Y BABAM1 RFC4 LRIF1 RAPGEF3 ADISSP ATAD2B MED12 PDS5B HNRNPCL1 ENO2 DDX21 SARNP HIF1A GPATCH1 HSD17B10 PLCB4 RAB29 ORC2 EPHA4 MYOCD NFATC2 H3C11 DHX16 NFATC1 SNRPE RFC2 TMSB10 PIK3C2G WDR31 PACSIN1 SEC24B EDF1 ERCC5 PSMC3 UAP1 MAGEA4 ABCC3 FAAP24 PPM1D CPPED1 SLC25A36 DHX36 ARPC2 POLE3 TENM3 MRPS11 GCSH ETAA1 PCNA MCCC2 INO80B TEX13B TELO2 RAD51 RTL6 TFE3 RBFA SMARCA4 E2F1 MCM5 PLCB2 NME4 NPM1 MMS19 ACOT7 CHTF18 KMT5C NAA30 PDK4 PAICS EPHX2 CIRBP NUFIP1 EIF2AK4 H3C8 PLCZ1 UROS FOXM1 ERMP1 FOXP1 KLF5 ST6GAL1 RAD21L1 NSFL1C MYO1C BRCA2 PSAT1 LASP1 DDX3X FOXL2 TDRD10 ANXA1 BACC1 PEX5 ZNF827 FEN1 EME1 OGG1 RTRAF PRPF19 H3C10 RELA TDRD12 SCRN2 ABCC5 FUBP1 STK26 SIGMAR1 LIG1 NSMCE2 CDK14 SDF2L1 ATN1 THEMIS2 IP6K3 SP110 SUPT5H IPO8 SERPINH1 CTSC HELB TMEM109 GAP43 VPS25 RPS4Y1 ZEB2 SIN3A CSNK1E PARP2 IRS4 IFITM1 TEX13A TUBB1 SNRNP40 XRCC6 NXNL1 LGALS1 NDOR1 SLC39A10 RPLP1 RPS14 PIPOX AMPD3 H2BC3 ZCCHC7 CHTF8 AHR CHEK1 FOS TSPY2 IQCH EWSR1 ATRIP CDK9 NUDT18 NHP2 MSH4 SHQ1 SRP14 CNST HSPA4L CDC20 LAGE3 RHPN2 IDH1 PRKCB CTNNB1 STING1 SULT1B1 SYK MIS18BP1 DDX23 MED14 PIR HDAC8 PRPF38A H2AX VCP UBTF DMPK TAGLN SLF1 THOC1 NSUN2 EVL RAP1GDS1 WEE1 NAT10 APOBEC3F LRRC18 RYR2 H3C12 LIG3 MCM4 RB1 RPS21 EDN2 HMBOX1 SNRPD1 KAT2B PIF1 RPA3 DOC2B TSPYL4 RRAGA GMDS PLCD4 XRCC4 NCBP1 AR FOXN1 NR5A1 CCNT2 NUDC PPP1CB MLH1 RUVBL2 PALM MCM7 OR2H1 RPL27 WDR5B FGFR4 SMARCA2 CDK20 RAD52 PHLPP1 RPS7 LTA4H SAE1 TOP3A DOLPP1 PARM1 SYNCRIP ACY1 CEP85 RPS4Y2 GATA3 HMGN4 YWHAE APPL1 MSH3 USP2 KDM6A TXNIP EHMT1 ANXA5 NUMA1 WHR1 ENAH VAMP8 RRAS2 FANCA ARHGAP12 CCT5 TUBB4B CDC20B JUN POLM RUVBL1 PABIR1 DMD CSNK1G2 PSPH C9orf78 POLR2G MSH2 PDCD6 GDAP1 ACTR2 RAVER1 PSMB11 NABP2 ZNF208 UBE2D3 LRRC40 PUS7 SENP2 RRAGC NRIP1 NBN PGD ABCB6 SRSF11 CAMK2A LEO1 ATAD5 SGO1 TARDBP HDGFL3 TAF2 ATG16L2 PIK3CB PIK3CG CSNK2A2 HMGB1 NVL RIDA CEBPB HIC1 RAD50 MARCKS POLE4 TMED10 ADPRH VRK2 TSG101 RAD21 RPS15A PAXBP1 RNASEH2A ABCC11 CDK12 ATP2B3 ATF2 NACA NAA15 USP15 KIAA1191 MYH10 HUS1 ACLY PAFAH1B1 CHMP2B ABCC8 BAIAP2L1 THOC6 AVPR1B TOMM34 YTHDF2 DDX50 MAP3K4 PSMB8 BMP2K NUDCD2 CBX3 HMG20A ASS1 APLF STAG1 ELOVL2 ATM KDM4B DIP2C SP140L TRAP1 FOXO4 FBH1 PRMT3 CFTR CDKN2B SULT4A1 HNRNPU PIAS4 ORC4 ERCC2 SP3 TUBB6 SRSF9 ILF3 GATA6 AP2A2 PABPC1 ASH2L KEAP1 PINX1 NELFB EXOSC6 DKC1 TOP2B SUV39H1 MOV10 CRK KAT2A PSKH1 H4C15 SLC6A12 AFAP1L2 TCEAL7 RSBN1L PLCG2 RHBDL1 MACF1 ZNF281 SUDS3 USP9X TSPY4 C1D LGMN RPL10 TNNC1 ISCA1 CARM1 MYO10 TDRKH HMGN2 KLF8 POMT2 ARL4A RTCB MAP3K2 KIFBP EEF1D RPS17 SRRM2 MAP3K5 ARPP21 NEK2 RNF4 H4C13 TSR1 MLX GTF2A1 KDM4C TPT1 APPL2 AHCYL1 AHCY RNF113A RACK1 PHF1 CENPF WDR38 ATP5PO RABGEF1 LMNB1 XRCC1 JUNB TPI1 SULT1C2 MAP3K3 ACTR5 SH3BP1 CDK11A SWI5 RIF1 DNMT3A TP73 VPS54 LONP1 DEK ARL4D HMGA1 ALDOA INCENP TF PRPS1 CDC16 EIF5A LRATD1 XAGE2 NIPBL HAGHL BCL11A TERF2 TNPO2 CSTF2 VAMP2 DCLRE1A TEP1 DCTN2 TFAP2B GAMT ERCC4 CNPPD1 PSKH2 LPIN3 PITRM1 LRRK1 RPA2 KASH5 GAPDH AKR1A1 RNF8 ATF7 ROCK2 PML ASF1A JAK2 PHGDH PIN1 ISYNA1 H4C2 MED12L MLH3 TAGLN2 CLIC1 CHD8 BAZ2A RPS28 PLK1 H4C12 UPF1 ETS1 KMT5B RFC5 MVK TREX2 PLCD1 RPS6KB2 ARF1 CABP4 CLSPN IVL PDGFRA PIK3C2B FOXO6 PFKP RPS6KA5 MITF SYNE1 RPA1 KARS1 SSRP1 ARHGAP27 NLRP2 PHYHD1 MYOM2 PNKP PRPF4 NAMPT FERMT3 AZGP1 PPM1G NASP TRIP10 TPRKB SFPQ HRG BRMS1L MYF6 TOR1AIP1 BCL7B YTHDF3 REV3L JSRP1 CDC73 POLE CDK19 UBTFL1 HNRNPD PLCB3 PSMA1 DTYMK VPS28 LSG1 ABCC12 ARHGAP45 SNF8 UEVLD ACTR3 TRMT1 NHEJ1 RAD17 TBC1D15 PPP1R10 APEH PSMD10 PC ABCC10 UBE2B PTMA SMARCA1 TUBB HAT1 BASP1 CHMP4C CDC45 HDAC9 IQSEC3 TERF2IP MRE11 ZGRF1 HLTF ZBTB9 HYOU1 CDK5 SART3 PACSIN3 FOXJ3 CDK18 DNAJA2 HCLS1 FOXD2 ZSCAN4 FOXO1 ANXA4 LGALSL MAPK15 MAPK3 H1-1 CDK11B NAF1 MALT1 ABCB7 RMI1 CSNK2A1 FH TDRD5 SIRT1 POLA1 DNAJC8 STUB1 SORL1 DNAJB11 H4C8 SUPT16H PYCR3 RNF20 NEK8 TNIP3 DHX35 LRCH3 AASS KLF15 MAST1 AKT1 ROCK1 TRAPPC2B SRC DBNL WIPI2 LRRIQ4 PKIB ISG20 SYNE2 SLC25A19 YWHAQ PTMS SETDB1 YWHAB FGFR3 TP53RK GDAP1L1 SPHK2 THOC2 XRN1 CDK13 CAMKV EIF4A3 ANP32B CDK16 GLDC NSMCE3 GNE ETV4 C1orf174 H4C1 FOXR1 GFPT2 UCHL1 FBXO22 BCKDK AMPD2 SEC61A2 PDK2 EPB41L1 CDK15 NAIF1 RAB5C SETSIP TSPY8 TDRD7 UBR5 ADA2 THOC7 GRPEL1 H3-4 USF2 SMAD3 PSMA8 WFS1 AARS1 TERT MACROH2A1 CEP131 PGM2 DPY30 MBD2 IGF2BP2 DSCC1 TUBB2B FOXJ1 RBKS IGF2BP3 PCBP1 HMGN5 PSMD13 RPS11 LYAR SLX4 TDRD6 LYPLA1 AHNAK E2F5 HNRNPC RPS6KA4 PLCL2 PHPT1 PARP1 ATAD2 HOXA7 CDC25A TRPS1 PAXIP1 MXD1 ATP2A2 JUND ARHGAP42 WDHD1 RING1 H4C14 ARHGAP21 GAR1 RPL23 SUMO1 PROSER2 HMOX1 DOK2 WDR4 FARSA FES KLF7 RBM14 SLC7A7 PGRMC1 UAP1L1 SCYL1 HDAC4 HSPA6 MT3 ACTR8 BRCA1 RAD54L ETFA RBMY1A1 PRDM16 TTI1 AKR1B10 UTRN H2AC16 GATA4 PI4K2B ARL4C YES1 BOD1L1 PIK3CD BRIP1 IPO13 LSM8 VPS36 MTF2 EXO1 USP21 DPP3 DMAP1 RRM1 ARF6 DHFR ARHGAP15 TAL1 PARP3 POLDIP3 CYLC2 MYF5 PRMT1 TERF1 TFRC SENP3 TSSC4 PSMD12 G3BP2 TBX1 ADA PHYKPL IDH3A SCGB1C1 EEFSEC GREM1 USP18 USP8 LDHA DNAJC11 HEXIM1 CSNK1G3 NABP1 CDC25B RPL26 RPL17 SP1 STAT5A NUDT14 LCP2 CSNK1D CCAR2 HABP4 ARHGEF28 ANGPT4 CFAP58 NSMCE4A ZFP42 PDK1 DRC4 PITX1 POLR1C USP20 FANCG SEC16A BRD2 ACAT2 RAD51AP1 RPN1 AMPD1 PLCD3 SMG5 MUTYH GMNN ETHE1 PKMYT1 LIG4 STN1 LRR1 LRWD1 WRN SH3GL2 COP1 RBL1 KLF12 SMARCC2 MSN TCEA1 LRCH2 ETV1 ZFP36L1 SMG7 E2F3 GPS1 CHD7 NTRK1 ANXA2 SLC7A11 GATA5 IVD HP1BP3 PRDX6 PPP1R7 VAMP1 RAB7A TEAD1 HSPH1 GPATCH4 MRPL49 CYFIP1 MCRS1 SIRT3 FOXO3 SP140 ARF3 MRTO4 REV1 CTBP1 TEX2 PKM S100A8 ZBTB44 DMC1 PRKD3 ARL11 PRDX3 MAJIN TLN2 RGS3 CACNA1B ARHGAP9 PAX8 PPM1F HINT2 NUDT21 LGALS7 VPS39 CCT3 SUMO3 DDX39A HAGH DARS1 PPP2R1B THG1L OLA1 ERH SLTM RPL27A HIP1R PDAP1 NR2C2 RAD54B CDK10 RAD18 RTEL1 TBC1D10A PFDN1 SMU1 CCT8 SEC63 AARS2 NR1H3 HSP90B1 DAW1 AARSD1 PSMB6 PRKD1 NFRKB PGLS KIF13B NONO RRP8 SBDS BCCIP PNKD CCT2 CAPRIN1 THRAP3 CASP7 EIF4H TFAP2A YY1 ZBTB48 UPF3B FOXF2 FOXK2 TRAPPC2 CLASRP MEN1 SUV39H2 CCNL2 XRCC3 POLR1B DDX39B ZC3HAV1L ELAVL1 KLF6 UGP2 KIF4A POC1B FOXJ2 CSE1L FKBP5 DUSP10 SP100 PLOD1 PPM1E DHX40 RAD23B TFAP2C RPAIN AHSA1 ZNF790 HOXA3 RHBDL3 CREB5 TGFBRAP1 OTUB1 PRMT6 CCT7 ZSWIM7 MAD1L1 CBFB HSPA4 NCAPG SLC7A5 TSEN54 RPS27 DHX15 XRCC2 NAGS LARP7 BET1L RHBDL2 MPZL1 UIMC1 RPS27L TOP2A SNAI1 SND1 HMMR ASNS RAD1 DNTT CEP164 FOXN3 DDX17 TDP1 CAMK1G POLD3 NOL3 WARS1 PA2G4 PAX5 RBBP9 HMGN1 CCT6A TRIM16 NEK7 UBE2A SETD1A RPS23 LCK GINS3 RFPL3 RECQL5 INO80C YTHDF1 DNAJA1 ATF1 TCF7 ZNF703 MAPK12 HNRNPK RFC1 TKT HEXIM2 TSPYL6 PIK3C3 PCP4 TAF9 CALML6 DAXX PSMD5 BRMS1 TEAD4 KLF17 FXN MDC1 DDX3Y CDKL2 BHLHE40 VAMP4 API5 CRYM DYDC1 CCT4 ALYREF H2BC1 DNAJC9 MEI1 MAP3K1 RPS19 REL COG3 ACYP2 ISCA2 ZMIZ2 MTA1 GMIP OSBPL9 SYDE2 MAT2B E2F2 NR2C1 MOV10L1 CTAG2 PRDX4 STOML2 ARMC6 PLAT PRIM2 MYCN DARS2 MET EZH1 KDM6B USP39 JAZF1 NCBP2L SIRT2 SARS1 LRCH1 SAP30L PRX RBL2 ARHGDIA E2F4 OSGEP ZC3H18 SEC61A1 AHCYL2 RPS10 RAD51B TRIM7 RBM15B CARS1 PDK3 MCM2 SENP1 KLF9 RPL36 PRKAR2B KRT10 MAPK1 TEAD2 NR2F6 PPARG TSPY1 TFEC RPL19 HMGB3 CAND1 SLC25A6 YWHAG PIK3C2A ZBTB16 NUCLEOLIN SLC7A8 SNRNP70 PRPSAP1 BRSK2 CTAG1A HDAC2 RAD51C KLF4 RAB9B NFKB1 GNL3 IDO1 IWS1 GRHL2 ACD TBL1X GNMT PIAS3 H3C7 HELZ PAGE5 KCTD17 SMC3 DST RALGAPA1 NIPSNAP1 INO80 TDRD3 RPL23A REPIN1 CHN2 TINF2 ANAPC7 MPG PTPRG CNOT2 SDHA NFX1 GSS RELB RNF222 MSH5 PPP1CC SMARCAL1 FOXD4 ARRDC3 PSMA2 RNF2 GLI1 TERB2 ZNF451 E2F6 EIF4B MRPL34 GTF3C3 TNFRSF6B RPS4X HAAO XBP1 EIF3J RPSA ARHGEF18 EFCAB9 SIRT5 RBBP8 CBX1 CLIC3 BMP7 CCDC32 NAP1L1 PURA VGLL4 GLG1 SIMC1 MACROH2A2 RTF1 TCHHL1 G3BP1 MPHOSPH6 KLHDC4 FANCB TPR VDR GPKOW FAM50A PDE1B SMG6 PDLIM2 CDKN1A SUMO2 PTGES3 APAF1 FLCN TMPRSS13 TNKS IFRD2 STX8 KSR2 IGF2BP1 GNL1 TRIM22 SAP30BP FANCI PYM1 CHFR PMS1 MED13L

Column: 13019_2025_3727_MOESM2_ESM.xlsx-端粒差异表达基因统计表-Tag
Genes (255): ALYREF MECOM WDHD1 TCOF1 MET E2F1 ALDH1A1 IFITM1 ARRB1 RBL1 PKMYT1 RFC2 C1QBP CPNE2 SLC39A10 LYAR RCC2 TRIM15 BRCA1 PSMB8 CHAF1B RFC5 SEM1 SH3GL2 ZNF703 ETV4 CLSPN MCM7 NCAPG MT1X CKB SNRPB RECQL4 BLM PDCD4 PDAP1 FOSL1 MCM6 POLD2 DNA2 CSTF2 CBX3 HMGN4 HMMR RUVBL1 FOXP3 IGF2BP2 YWHAZ CCNA2 FBL ASF1B SNRPD1 PKM RCC1 MCM2 CSE1L LSG1 ARHGAP23 ZBTB16 CCT3 LMNB1 ECT2 PFKP KLF9 PRIM1 RACGAP1 USP18 RAD51 CDK1 S100A7 EIF4A3 E2F3 ELOVL5 SERPINH1 HSPA6 TOP2A GATA4 KPNA2 PML MSN LIG1 CDC25B PRIM2 EIF5A ATAD2 PRPF4 TFRC DTYMK INCENP AZGP1 PCNA CACYBP PA2G4 PSMA7 MCM5 GMPS S100A8 SULT1C2 SF3B4 SLC3A2 NT5DC2 TUBB EXO1 TUBB4B HSP90AB1 CDC20 TFAP2A KAT2A H4C9 ERH ISG15 CEBPB IRAK1 ZC3HAV1L YWHAG DKC1 SGO1 SOCS1 NEK2 NFE2L3 DNMT1 RMI2 TMPRSS13 MSH2 ACOT7 BHLHE40 BUB3 AKR7A3 NR2F2 PRMT1 FEN1 CBX1 XRCC2 POLD1 CCT5 KLF15 GAPDH CCDC137 STX6 CCNE1 FHL1 AURKA DDX39A TOPBP1 CHEK2 HDGF VDR KLF5 PCSK9 ARL4C HIF1A HMGB2 IDO1 EME1 ISYNA1 RPA3 FKBP5 PRDM16 TEAD4 PLK1 SNRPE NUP107 PDK4 RAD54L XPO1 CCT2 MKI67 HSPH1 ORC1 CLIC1 PSMD11 CBFB KCNS3 PRKDC PTMS CDK2 H2AX LDHA PHYHD1 H3C10 ANP32E RFC4 WARS1 RFC3 LGALS1 SET THOC6 PTGES3 HSPA1A SLC7A5 PAICS HMGB3 GATA6 LAGE3 FGFR3 ANXA2 RAB38 AURKB CDCA8 RAD51AP1 MCM4 TXNIP PKIB CHEK1 PIK3C2G TRIP13 SH3BP1 TMSB10 NDC80 HMGA1 MASTL STIP1 RUVBL2 ORC6 RNASEH2A IGF2BP3 ILF2 FANCI ADISSP CCT6A GATA5 PUS7 POLE2 POC1A CHTF18 POLE3 PLOD1 CTSC EFTUD2 SULT1B1 FOXM1 CFL1 DUSP10 CENPF CDC45 NSUN2 PYCR3 EZH2 MCM3 PSAT1 H4C8 ARRDC4 PAFAH1B3 CCNB1 TFAP2C AIMP2 BASP1 PSMC4 RAD21 DSCC1 GNMT KIF4A DNMT3B HSP90AA1 FANCA
